Paper: PMC8841752
Gene lists read by software from the paper's tables and supplementary files (Rummagene). Names were converted to human gene symbols, whatever the organism studied; row order is not kept.

Column: Table1.DOCX-0-Gene
Caption: Click here for additional data file
Genes (6): SREBF1 MMP13 GSDMD ADAMTS5 NLRP3 MMP3
